Source: Rummagene, which extracts columns of genes from supplementary tables. Genes are given as human symbols even where the study used another organism, and not in the table's order.

Genes (694): AAK1 AASS ABCA12 ABCC8 ABHD3 ABLIM1 ABLIM2 ACTG1 ADAM22 ADCY2 ADIPOR2 AGMO AGPAT5 AHRR AMOTL1 ANKRD36B ANP32B AP3S1 APBA2 APMAP ARG2 ARHGAP5 ARHGEF28 ARHGEF4 ARL6IP1 ARL6IP4 ASCL1 ATAD2 ATG10 ATG9B ATOSA ATP1B1 ATP2B1 ATP2B2 ATP5F1B ATP5F1D ATP5F1E ATP5MC2 ATP5MG ATP5MK ATP6AP1 ATP6V0B ATP6V0C ATP6V1C2 ATP6V1G1 AVPR1B B2M B3GLCT BACH2 BBOX1 BCAP31 BCKDHB BCO2 BCR BDH1 BEST3 BEX1 BEX2 BEX3 BICC1 BIRC3 BLM BMPR1B BRCA1 BSCL2 BSG BTG1 C12orf42 C12orf57 C14orf180 C16orf95 C2orf72 C6orf89 CA8 CACNA1E CACNA2D3 CADM2 CALM1 CALR CALY CAMK2B CAMK2D CAMTA1 CANX CAST CATSPERB CBLB CCDC6 CCDC85A CCDC93 CD109 CD164 CD59 CD63 CDC14B CDC50A CDH20 CDH7 CEBPD CEL CELSR1 CEP350 CFAP61 CHCHD2 CHRNE CIRBP CKB CLDN7 CLTCL1 CNKSR3 CNPY2 CNR1 CNTN3 CNTN5 COCH COL25A1 COL28A1 COL4A4 COX4I1 COX5A COX6A1 COX6B1 COX6C COX7A2 COX7C COX8A CPNE4 CPNE8 CRACD CRB1 CREB3L2 CREBRF CREG1 CRHR1 CSPP1 CST3 CSTB CTSD CTSZ CUTA CUX2 CYB5R1 CYFIP2 DAAM1 DACH1 DACH2 DAD1 DCC DCLK1 DCXR DDIT4 DGKB DGKG DGKH DLG5 DNAH6 DNAJB9 DNER DOCK5 DPP6 DPYD DYNLL1 DYSF ECPAS EDA EEF1A1 EEF1A2 EEF1B2 EEF1G EEF2 EGFR EGLN1 EI24 EID1 EIF1 EIF1AX EIF3K EIF4A2 EIF4G3 ELOB ENAH ENPP2 EPB41L3 EPHA3 EPS15 EPS8 ERO1B ERP29 ERRFI1 ETFB ETV1 FAM117B FAM3C FASN FAU FBXO31 FBXO32 FFAR4 FGD5 FGF12 FGF13 FILIP1 FKBP11 FKBP5 FLVCR2 FMO5 FOXN2 FOXO1 FRMD3 FRMD4A FSTL5 FTH1 FTL FUT9 GABARAP GABARAPL2 GADD45B GADD45G GAL GALNT13 GAPDH GCNT1 GHITM GHSR GLRB GPATCH8 GPC6 GPHN GPM6A GPR137C GPX4 GRAMD1C GREB1L GRIA2 GRIA4 GRK5 GRM5 GRM8 H3-3A HACD2 HACD3 HARS1 HAX1 HCN1 HECTD4 HFM1 HIGD2A HINT1 HIVEP1 HLA-A HLA-C HOMER2 HS6ST3 HSP90AA1 HSP90AB1 HSP90B1 HSPA12A HSPA5 HSPA8 HSPH1 IL6R ILDR2 INPP4B INSR IRAG2 IRS2 JTB KCNB2 KCND2 KCND3 KCNE4 KCNH5 KCNH7 KCNJ6 KCNQ3 KCTD12 KDM7A KLHL2 KLHL24 KRT18 KRT8 KRTCAP2 LAMP1 LAPTM4B LCN1 LDHB LGALS3 LGR5 LIN28B LIN7A LINGO2 LIPA LMAN1 LMO7 LMX1A LNPEP LRRC1 LRRC2 LRRC7 LYPD6B LYRM2 MACROD2 MAGI3 MAMLD1 MAN1A1 MAP1B MAP1LC3B MAP3K4 MAP3K5 MBNL1 MBNL2 MBTPS1 MCTP1 MCTP2 MEGF11 MERTK MGAT4C MIF MITF MLLT3 MNX1 MRPL57 MSRB2 MT-ATP6 MT-ATP8 MT-CO1 MT-CO2 MT-CO3 MT-CYB MT-ND1 MT-ND2 MT-ND3 MT-ND4 MT-ND4L MT-ND5 MTCH1 MTIF3 MTRR MYL6 MYLIP MYO1D N4BP2L1 NACA NALF1 NAP1L1 NCAM2 NCK2 NDUFA1 NDUFA11 NDUFA13 NDUFAB1 NDUFB11 NDUFB7 NDUFB8 NDUFC2 NEDD8 NEFL NEGR1 NELFCD NENF NFE2L1 NFKBIA NKAIN2 NME1 NME2 NMNAT2 NNAT NOVA1 NPAS3 NPHP4 NPTX2 NR3C1 NR6A1 NRG3 NT5E NTN1 NUCB2 OAZ1 OSBPL10 OSBPL11 OSBPL1A P3H2 P4HB P4HTM PACRG PAH PAK5 PARK7 PBXIP1 PCBP3 PCDH9 PCOLCE2 PCP4L1 PCSK1 PCSK1N PDE4D PDE7A PDIA3 PDIA6 PDK4 PDLIM5 PDSS2 PDZD8 PEBP1 PEX5L PFDN5 PFKFB2 PGAP1 PGAP4 PHACTR2 PHACTR3 PID1 PIK3R1 PKD1L1 PLAGL1 PLCB4 PLCXD2 PLD3 PLEKHA5 PMAIP1 PNRC1 POLR3A POMC POU2F1 PPARGC1A PPFIA2 PPIA PPIB PPM1E PPM1H PPM1L PPP1R17 PRDX2 PRDX4 PRDX5 PRICKLE1 PRKCA PRKN PRNP PROX1 PSAP PSMB1 PTPN11 PTPN13 PTPRO PWWP3B QSOX1 RAB3B RAB3C RABAC1 RACK1 RAD21 RAI2 RALBP1 RALGAPA2 RASD1 RASEF RASSF8 RBP1 RBP4 RCN1 RETREG1 RFC3 RGS16 RGS2 RHEX RHOBTB3 RNASEK RNF19A RORB RPGR RPL10 RPL10A RPL11 RPL12 RPL13 RPL13A RPL14 RPL15 RPL17 RPL18 RPL18A RPL19 RPL21 RPL23 RPL23A RPL24 RPL26 RPL27 RPL27A RPL28 RPL29 RPL3 RPL30 RPL32 RPL34 RPL35 RPL35A RPL36 RPL36A RPL36AL RPL37 RPL37A RPL38 RPL39 RPL4 RPL41 RPL5 RPL6 RPL7 RPL7A RPL8 RPL9 RPLP0 RPLP1 RPLP2 RPS11 RPS12 RPS13 RPS14 RPS15 RPS15A RPS16 RPS17 RPS18 RPS19 RPS2 RPS20 RPS21 RPS23 RPS24 RPS25 RPS26 RPS27 RPS27A RPS28 RPS29 RPS3 RPS4X RPS5 RPS6 RPS6KA6 RPS8 RPS9 RPSA RSPO3 RTN1 RUBCNL RYR2 SAMHD1 SAP18 SARAF SCG2 SCG3 SCG5 SCIN SDK1 SEC11C SEC61G SELENOH SELENOK SELENOW SERF2 SERINC1 SERINC3 SERPINF1 SERTM1 SESN1 SET SEZ6L SEZ6L2 SF3B5 SFT2D2 SH3BGRL3 SH3GL2 SH3KBP1 SHISA9 SLC16A12 SLC25A3 SLC25A6 SLC39A8 SLC41A2 SLC46A3 SLC4A7 SLC9A9 SLCO3A1 SLCO5A1 SLU7 SMOC2 SMYD4 SNTG2 SORBS1 SOX6 SPCS1 SPCS2 SPIDR SPINT2 SPIRE1 SPOCK1 SPON1 SRP14 SSBP2 SSR4 SSX2IP ST18 ST8SIA1 STARD9 STK17B STK33 STRBP SV2B SYNE1 SYNE2 SYT1 SYT14 SYTL4 TACC2 TBC1D4 TBX19 TC2N TCAF1 TCEAL4 TCF7L2 TECPR2 TESMIN TFDP2 TFEB TGFBR3 THBD THSD7B TIAM1 TIGAR TIMP1 TLE1 TLL1 TMA7 TMBIM6 TMCO1 TMED10 TMED4 TMEM100 TMEM117 TMEM178B TMEM190 TMEM260 TMOD3 TMT1A TMTC1 TMTC2 TNR TOMM20 TOMM7 TOR1AIP2 TOX2 TPD52 TPD52L1 TPI1 TPT1 TRDN TSC22D1 TSHZ2 TTC17 TXNDC16 UBA52 UBB UBC UBL5 UCHL1 UCK2 UGP2 UQCR11 UQCRB USP31 USP43 USP53 USP6NL VAMP2 VEPH1 VGF VWA5A WDR83OS WEE1 YBX3 ZBTB16 ZBTB20 ZBTB49 ZEB1 ZFAND5 ZFPM2 ZMYND8 ZNF189 ZNF385B ZNF782 ZNF831
Column: pnas.2528513123.sd02.xlsx-Sheet1-Dataset_S2_snRNAseq_gene_signatures_for_normal_human_adult_pituitary_cell_cluster_subtypes

Genes (204): ADAM23 ADARB2 AFF3 AFF4 AKAP12 ANO6 ARHGEF28 ASAP1 ASAP2 ATP10A ATP1B3 BICRAL CA8 CACNA1E CACNB2 CADM1 CALN1 CCNL1 CDC42EP4 CDH11 CDH12 CEMIP CENPP CEP126 CEP350 CHD5 CNKSR3 CNR1 CNTNAP2 COL22A1 COL4A1 COL4A2 CPLANE1 CREB3L1 CRYBG3 DENND2A DGKH DIO2 DIP2B DLC1 DLG2 DOCK4 EBF1 EGR1 ELMOD1 EML6 EPHA7 EPS8 ERC2 ERN1 FAM53A FARP1 FBXL7 FGF13 FLVCR2 FMN1 FOSB FOXK1 FOXK2 FRMD4A FRMD5 GABRG3 GPC3 GPC6 GPR158 GRAMD1B GSE1 GTF2IRD1 GULP1 HECTD2 HOMER1 HOMER2 IGF1R IGFBP7 IGSF11 IL1RAPL1 IL6ST ITPR2 KAZN KCNIP4 KCNJ6 KCNT2 KCTD16 KLF12 KLHL29 KSR2 LAMA3 LDLRAD4 LRRC4C LSAMP LUC7L MACROD2 MAGI1 MAP1B MAP7 MAST4 MBOAT2 MIDN MLH3 MLLT3 MMP16 MPPED2 MYO15A MYO1B MYT1L N4BP2L1 NCAM1 NEBL NHS NID1 NIM1K NLGN4Y NR4A1 NTRK3 NUP98 ODC1 ODF2 OSBP2 OSBPL11 PACS1 PAK5 PALS1 PAPPA2 PARD3 PCDH11X PCDH15 PCP4L1 PDE3B PDE8A PDZRN3 PER1 PHACTR1 PHACTR3 PID1 PITPNC1 PLA2R1 PLCB1 PLCG2 PPM1E PREX2 PRKCI PRKG1 PTCHD1 PTPN9 PTPRG PTPRJ PTPRN2 RAB11FIP3 RAB3C RANBP17 RARB RASEF RBMS3 RBPMS RFX2 RGS7 RGS7BP RIMBP2 ROBO1 RPS6KA6 RTN1 SGIP1 SHISA9 SIK3 SKIL SLC4A8 SLIT1 SMG6 SNX29 SORCS3 ST6GALNAC5 STAT3 SV2C SYN3 SYNPO2 SYT16 TAF15 TANC1 TBL1X TECPR2 TFDP2 THBS1 THSD4 TIMP3 TIPARP TMTC2 TNRC6A TRIM9 TRPC3 TULP4 UACA UCK2 USP36 USP9Y UST UTY WWOX ZBTB46 ZMAT4 ZNF331 ZNF536 ZNF804B ZNF831 ZSWIM6
Column: pnas.2528513123.sd02.xlsx-Sheet1-Unnamed_29

Genes (540): A2M ABCA1 ABCC4 ABR ACER3 ACSL1 ACTB ACTR2 ACTR3 ADAM17 ADAM28 ADAP2 ADCY7 ADGRE2 ADGRE5 AHR AKAP13 AKNA ALOX5 ALPK1 ANKRD44 ANXA1 AOAH AP1B1 APAF1 APBB1IP APOE AREG ARHGAP15 ARHGAP18 ARHGAP22 ARHGAP24 ARHGAP25 ARHGAP26 ARHGAP31 ARHGEF6 ARPC1B ARPC2 ARRB2 ATF7IP2 ATG16L2 ATG7 ATP8B4 AXL B2M B3GNT5 B4GALT1 BACH1 BASP1 BAZ1A BCL11B BCL2 BID BMP2K BNC2 C1QA C1QB C3 C3AR1 CAMK1D CAPZA1 CAPZB CARD11 CARD8 CASS4 CCL3 CCL4 CCL4L2 CCND3 CCNH CD14 CD163 CD247 CD44 CD53 CD58 CD69 CD74 CD83 CD84 CD86 CD96 CDC42SE2 CELF2 CEP170 CFLAR CHST11 CHST15 CIITA CKLF CLEC2D CLEC7A CLN8 CMIP CMTM6 CMTM7 COTL1 CPED1 CPM CPQ CPVL CREM CRYBG1 CSF1R CSF2RA CSGALNACT1 CTSB CTSC CTSS CTTNBP2NL CXCR4 CYBA CYBB CYFIP1 CYRIA CYRIB CYTH1 CYTIP DAGLB DDX60L DENND3 DGKD DIAPH2 DISC1 DOCK10 DOCK2 DOCK4 DOCK8 DOP1B E2F3 EEIG2 EEPD1 EGR2 EGR3 ELF1 ELMO1 EMILIN2 EML4 ENTPD1 EPB41L2 EPSTI1 ETS1 ETV6 FAM149A FAR2 FCGR2A FCGRT FCHO2 FCHSD2 FGD2 FGD4 FGL2 FILIP1L FLI1 FMN1 FMNL1 FMNL2 FMNL3 FNBP1 FNIP2 FOS FOSB FOXN3 FOXP1 FPR3 FRMD4A FRMD4B FTH1 FYB1 GAB2 GAB3 GALNT10 GAS7 GBP2 GK GLDN GLS GLUL GNA13 GNAQ GNB4 GPD2 GPR137B GPR155 GPR183 GPRIN3 GRB2 GRK3 GSAP HAVCR2 HBEGF HCK HCLS1 HERPUD1 HIF1A HLA-B HLA-DMA HLA-DMB HLA-DPA1 HLA-DPB1 HLA-DQA1 HLA-DQB1 HLA-DRA HLA-DRB1 HLA-DRB5 HLA-E ID2 IER2 IER3 IFI16 IFI30 IFNAR2 IFNGR1 IFNGR2 IGSF21 IKZF1 IL10RA IL13RA1 IL18 IL1RAP IL4R IL7R INPP5D IPCEF1 IQGAP2 IRAK2 IRAK3 ITGA4 ITGA9 ITGAX ITGB5 ITPKB ITPR2 ITPRIP ITSN1 JARID2 JDP2 KCNIP1 KCNK13 KLF6 KLF7 KLHL5 KLHL6 KYNU LAPTM5 LCP1 LCP2 LDLRAD4 LGMN LHFPL2 LIMS1 LITAF LPAR6 LPCAT1 LPCAT2 LPP LRMDA LRRC8C LRRFIP1 LRRK1 LRRK2 LYN MACC1 MALT1 MAN1A1 MAN2A1 MANBA MAP2K1 MAP3K1 MAP3K8 MB21D2 MBNL1 MBP MCL1 MCUB MDFIC MED13L MEF2A MEF2C MERTK MFSD1 MGAT1 MGAT4A MGAT5 MICAL2 MIS18BP1 MKNK1 MOB3B MRC1 MS4A4A MS4A4E MS4A6A MS4A7 MSN MSR1 MTHFD1L MVB12B MYO1F MYO9B NABP1 NAMPT NCKAP1L NCKAP5 NCOA3 NEDD9 NFATC1 NFATC2 NFE2L2 NFKBID NFKBIZ NHSL1 NIBAN1 NLRP1 NLRP3 NPL NR4A1 NR4A2 NR4A3 NRP1 NRP2 OGFRL1 OLR1 OSBPL3 OSTF1 OTULINL P2RY8 PABPC1 PADI2 PAG1 PALD1 PAPSS2 PARP14 PARP4 PARP8 PARVB PARVG PCED1B PDE3B PDE4B PDGFB PDGFC PEAK1 PELI1 PFKFB3 PHF20 PICALM PIK3AP1 PIK3R1 PIK3R5 PILRA PIP4K2A PLA2G4A PLAUR PLCL1 PLEK PLEKHA2 PLEKHO1 PLSCR1 PLXDC2 PLXNC1 PLXND1 PPARD PPFIBP2 PPP1R16B PRDM1 PREX1 PRKAG2 PRKCB PSTPIP2 PTK2B PTPN22 PTPRC PTPRE QKI RAB20 RAB31 RAB8B RAP1A RAP1B RAPGEF1 RASA3 RASGEF1B RASGRP3 RASSF2 RASSF3 RASSF5 RB1 RBM47 RCC2 RCOR1 RCSD1 REL RELL1 RFTN1 RGS1 RGS10 RHBDF2 RHOH RHOQ RILPL2 RIN3 RNASET2 RNF130 RNF144B RNF149 RNF213 RPS6KA3 RUNX1 RUNX2 RUNX3 S100Z SAMD4A SAMHD1 SAMSN1 SAT1 SDCBP SEC14L1 SEL1L3 SEPTIN6 SERINC5 SERPINB9 SFMBT2 SGK1 SH2B3 SH3PXD2B SH3RF3 SH3TC1 SIPA1L1 SIPA1L2 SKAP2 SKIL SLA SLC11A1 SLC1A3 SLC22A23 SLC2A3 SLC2A9 SLC43A2 SLC4A7 SLC8A1 SLC9A9 SLCO2B1 SMAP2 SNX29 SNX8 SNX9 SP100 SP110 SP140 SP140L SPI1 SPP1 SPRED1 SPTLC3 SRGAP1 SRGAP2 SRGAP2B SRGAP2C SRGN SSH2 ST3GAL1 ST6GAL1 ST8SIA4 STAG1 STARD13 STK10 STK17B STK4 STX11 STX7 SUSD6 SWAP70 SYK SYTL3 TAMALIN TANK TAOK3 TBC1D22A TBC1D9 TBXAS1 TCF12 TET3 TFEC TFRC TGFBI TGFBR1 TGFBR2 THEMIS THEMIS2 TLR1 TLR2 TM6SF1 TMCC3 TMEM156 TMEM51 TMSB4X TNFAIP3 TNFAIP8 TNFRSF10B TNFRSF1B TNRC18 TNS3 TPK1 TPM3 TPM4 TRIM22 TRIM38 TRPM2 TRPS1 TSPAN14 TTC7A TTYH3 TYMP TYROBP UBASH3B USP4 UST UTRN VASH1 VAV1 VAV3 VMP1 VSIR WDFY4 WDR91 WIPF1 WNT2B WSB1 XYLT1 ZC3HAV1 ZDHHC14 ZEB2 ZFP36 ZFP36L1 ZFP36L2 ZNF217 ZNF267 ZNF710 ZNF804A ZSWIM6
Column: pnas.2528513123.sd02.xlsx-Sheet1-Unnamed_34

Genes (144): ABTB3 ADAM23 ADAM28 ADARB2 AFF3 AKAP12 ALDH1A2 ANO4 ANO6 ASAP2 BCL2 BNC2 CADM1 CALN1 CDH12 CDH2 CEP128 CHST9 CMYA5 CNKSR3 COL22A1 CRYBG3 DENND2A DIO2 DLG2 DLGAP1 DOCK1 DOCK4 EGR1 ENOX1 EPHA7 ERC2 ETV6 EXPH5 EYA4 F3 FBXL7 FGFR1 FHIP1A FOS FOSB FRMD5 GABRG3 GAREM1 GLIS3 GNA14 GPC3 GREB1L GULP1 HDAC9 IGF1R IGFBP5 IL1RAPL1 IQCJ-SCHIP1 ITPR2 KAZN KCNIP4 KCNT2 KIAA1217 L3MBTL4 LAMA2 LRRC4C LSAMP MAGI1 MAST4 MCC MEIS2 MPPED2 MRTFB MTUS2 NEDD9 NELL1 NELL2 NKAIN3 NOS1AP NPNT NR4A1 NTRK3 NXPH1 OPCML PAK3 PALM2AKAP2 PARD3B PARVA PCDH11X PCDH15 PDE7B PDZRN3 PER1 PER3 PHACTR1 PLA2R1 PLXDC2 PPP2R2B PREX2 PRKG1 RAD51B RAI1 RBFOX1 RBMS1 RBMS3 RBPMS RCAN2 RFX2 RGS7BP ROR1 ROR2 RORA SAMD5 SAT1 SCD5 SEMA6D SGIP1 SHANK2 SINHCAF SLC24A2 SLC25A25 SLC2A3 SLC44A5 SORCS3 SRGAP3 ST6GALNAC5 STK3 STK39 STON2 SULF1 SYN3 TBL1X TIPARP TMEM108 TMEM132D TMOD1 TPH1 TPM4 TRIM9 TRPC3 TSHZ2 TTC28 UNC5D UST WWTR1 ZFPM2 ZNF804B ZSWIM6
Column: pnas.2528513123.sd02.xlsx-Sheet1-Unnamed_39

Genes (132): AASS ABCC8 ABLIM2 ACAT1 ACOX1 ARG2 ARHGAP18 ARL5B ATF3 ATP11A ATP1B3 ATP6V1C2 B3GNT5 BAIAP2L1 BBOX1 BBS7 BLM BTBD8 BTG2 CALD1 CAMK1D CCDC144A CEBPZ CNN3 COL4A3 COL4A4 CROCC CRY2 DLG5 DNAJC27 DPP6 DSCAM DUSP1 EGFR ERBB4 ERRFI1 ESYT2 ETS2 FASN FHIP1A FMO5 FOS FOSB FOSL2 GABARAPL1 GADD45B GPCPD1 GTF2B ID2 IDI1 IFRD1 INSR IRS2 KCNAB2 KLRD1 LDLRAD3 LONRF1 LRIG1 LRRC41 LTBP1 MAGI3 MAMLD1 MARCHF1 MAST4 MAT2A MCTP1 MECOM MET MGAT4C MIDN MKNK2 MTRR MXI1 NAMPT NAV3 NDEL1 NEDD1 NFKBIA NNMT NPHP4 NPTX2 NR4A1 NR4A2 OSBPL1A PDIA4 PDK4 PDZD2 PER1 PLB1 POR PPP1R17 PRKD3 RALYL RASA3 RNF138 ROBO1 ROBO2 RPGR RPH3AL SAMHD1 SCML1 SGCZ SIK2 SLC19A2 SLC20A1 SLC25A33 SLC26A2 SLC28A3 SLC6A6 SNTG2 SORL1 ST18 STAT3 TACC2 TC2N TENM4 TIPARP TLE4 TMEM107 TNFRSF11A TXLNG URB2 VPS37B WDR45B YBX3 ZBTB16 ZFAND5 ZNF107 ZNF250 ZNF273 ZNF331 ZNF365
Column: pnas.2528513123.sd03.xlsx-Sheet1-Dataset_S3_Syngeneic_pairwise_differential_gene_expression_analysis_of_Cushing_s_disease_adenoma_core_vs_normal_gland_margin_corticotrophs

Genes (1196): A2M ABCC9 ABLIM1 ACADVL ACOT13 ACTB ACTG1 ACVR1C ADARB1 ADCY1 AIDA AK1 AK6 AKAP19 AKR1B1 ALDH9A1 ALKBH7 AMMECR1 ANAPC11 ANGEL1 ANKH ANKRD29 ANKRD46 ANP32E ANTKMT ANXA11 AP1S2 AP2M1 AP2S1 APBB2 APLP1 APLP2 APMAP APP APRT ARAP2 ARF1 ARF3 ARFGEF3 ARHGAP12 ARHGAP36 ARHGEF10 ARL1 ARL6IP1 ARL6IP4 ARL6IP5 ARLN ARMCX3 ARMH4 ARNT2 ARPC1A ARPC3 ARPC5 ARPC5L ARPP21 ARV1 ASAH1 ASCL1 ATMIN ATOX1 ATP1B1 ATP2B1 ATP5F1A ATP5F1B ATP5F1D ATP5F1E ATP5IF1 ATP5MC1 ATP5MC2 ATP5MC3 ATP5ME ATP5MF ATP5MG ATP5MJ ATP5MK ATP5PB ATP5PD ATP5PF ATP5PO ATP6AP1 ATP6AP2 ATP6V0B ATP6V0C ATP6V0E2 ATP6V1D ATP6V1E1 ATP6V1F ATP6V1G1 ATRAID ATXN7L3B AURKAIP1 B2M B4GAT1 BACH2 BAG1 BAIAP3 BANF1 BBLN BCAP29 BCAP31 BCKDHB BCL2 BCL9 BEND7 BET1 BEX1 BEX2 BEX3 BEX4 BEX5 BLOC1S1 BMI1 BMPR1B BRI3 BRK1 BROX BSCL2 BSG BTBD3 BTF3 BUD23 BUD31 C12orf42 C12orf57 C14orf180 C15orf61 C18orf32 C19orf53 C1D C1GALT1C1 C1QBP C1orf122 C1orf56 CACNA1E CACYBP CALM1 CALM2 CALM3 CALR CALY CAMK2N1 CAMKK2 CAMLG CAP2 CAPNS1 CBX3 CBX5 CC2D2A CCDC148 CCDC85A CCND1 CCSAP CCT2 CCT3 CCT5 CCT7 CCT8 CD109 CD24 CD46 CD55 CD59 CD63 CD81 CDC14B CDC50A CDC50B CDHR3 CDK2AP1 CDK6 CEBPD CELSR1 CENPP CEP15 CEP170 CERS2 CETN2 CFAP298 CFL1 CGGBP1 CHCHD1 CHCHD10 CHCHD2 CHGA CHGB CHMP1B CHMP2A CHMP2B CHMP5 CHRNE CHST8 CHSY1 CHURC1 CIAO2A CIAO2B CIB1 CIRBP CITED1 CKB CLDN7 CLGN CLIC1 CLNK CLU CMAS CNIH1 CNIH4 CNPY2 CNTLN COA4 COA6 COL28A1 COMMD3 COMMD6 COMMD8 COPE COPRS COPS6 COPS9 COPZ1 COQ8A COX14 COX16 COX17 COX20 COX4I1 COX5A COX5B COX6A1 COX6A2 COX6B1 COX6C COX7A1 COX7A2 COX7A2L COX7B COX7C COX8A COXFA4 CPE CPNE3 CPXM2 CRB1 CREB3 CRIP2 CSNK2B CST3 CSTB CTNNAL1 CTSA CTSB CTSD CTSL CTSZ CTTNBP2 CUTA CXADR CYB5A CYB5R1 CYC1 CYCS CYP51A1 DAD1 DAPK1 DBI DCC DCTN3 DCXR DDAH1 DDR1 DDT DEGS1 DEK DENND1B DEPTOR DGKH DGKI DHRS7 DIRAS3 DISP1 DKK4 DLK1 DMAC1 DNAJA1 DNAJA2 DNAJB9 DNAJC12 DNAJC19 DNPH1 DPM3 DPP7 DPY19L3 DPYSL2 DSP DSTN DUT DYNLL1 DYNLL2 DYNLRB1 DYNLT1 DYRK3 DYSF ECH1 ECHS1 ECI1 ECRG4 EDEM3 EDF1 EEF1A1 EEF1A2 EEF1B2 EEF1G EEF2 EFCAB13 EGLN1 EID1 EIF1 EIF1AY EIF1B EIF3F EIF3G EIF3K EIF4A2 EIF4G2 EIF5A ELOB EMC10 EMC4 EMC7 EML6 ENO2 ENO4 ENPP1 ENPP2 ENSA ENY2 EPAS1 EPB41L4A EPCAM EPRS1 ERC2 ERH ERLEC1 ERP29 ETFB ETS2 ETV1 EYS FAAP20 FAM153A FAM162A FAM163A FAM227B FAM229B FAM3C FAU FAXC FBXL15 FBXO2 FGF13 FGF14 FHL1 FIS1 FKBP10 FKBP11 FKBP1A FKBP3 FRMD5 FTH1 FTL FUCA2 FXYD1 FXYD5 FXYD6 FZD3 GABARAP GABARAPL2 GABRA4 GABRB1 GADD45GIP1 GALC GALNT17 GAPDH GCNT1 GCSH GDE1 GDI1 GET1 GFOD1 GGCT GH1 GHITM GHSR GKAP1 GLIS3 GLRX2 GLRX5 GMDS GNAL GNAS GNB2 GNB4 GNG10 GNG5 GOLIM4 GOLM1 GOLT1A GPAT3 GPR149 GPX3 GPX4 GRIN2B GRN GSN GSTO1 GSTP1 GTF2A2 GTF2H5 GTF3A GTF3C6 GUK1 H1-10 H2AJ H2AZ1 H2AZ2 H3-3A H3-3B HACE1 HAX1 HDDC2 HEBP2 HECTD2 HEXB HHAT HIGD1A HIGD2A HINT1 HINT2 HLA-A HLA-C HMGN2 HMGN3 HNRNPA0 HNRNPA1 HNRNPAB HNRNPH2 HSBP1 HSD17B10 HSD17B12 HSP90AA1 HSP90AB1 HSP90B1 HSPA13 HSPA1A HSPA1B HSPA5 HSPA8 HSPB1 HSPB3 HSPD1 HSPE1 HTATSF1 IARS2 ID4 IER3IP1 IFI6 IFNAR1 IGFBP5 IGFBP7 IK IL12RB2 ILF2 IMPDH2 INA INPP4B INSM1 IQSEC1 IRAG2 IRF2BP2 IRF2BPL ISCA1 ISCU ISG20 ITGB1 ITGBL1 ITM2B ITM2C ITPKB JTB JUND KATNAL2 KCNH1 KCNK13 KCNMB2 KCTD12 KDELR1 KDELR2 KDELR3 KDSR KIAA0319 KIF22 KLHL23 KRT10 KRTCAP2 LAGE3 LAMP2 LAMTOR1 LAMTOR2 LAMTOR4 LAMTOR5 LAPTM4A LAPTM4B LBR LDHB LGALS3 LGALS3BP LHFPL6 LMAN2 LRGUK LRMDA LRP11 LRPAP1 LRRC2 LRRC37A3 LSM3 LSM4 LSM5 LSM7 LTBP3 LYPLA1 LYPLAL1 LYRM2 LYSMD2 MACROD2 MAGED2 MAGEF1 MAGEH1 MAL2 MALT1 MAP1A MAP1LC3B MAP2K1 MAP3K5 MARCKS MCFD2 MDH1 MDH2 MDK MEAF6 MED12L MED31 MEF2C MEST METRN MFHAS1 MFSD1 MGMT MGST3 MIA3 MICOS10 MICOS13 MID1 MIEN1 MIF MIMS2 MLF2 MMP24OS MOB3B MORN2 MPC1 MPC2 MPG MPLKIP MPP3 MRFAP1 MRPL17 MRPL18 MRPL21 MRPL22 MRPL34 MRPL36 MRPL40 MRPL41 MRPL50 MRPL51 MRPL54 MRPL55 MRPL57 MRPS16 MRPS18C MRPS21 MRPS24 MRPS33 MRPS35 MSI2 MSRB2 MT-ATP6 MT-ATP8 MT-CO1 MT-CO2 MT-CO3 MT-CYB MT-ND1 MT-ND2 MT-ND3 MT-ND4 MT-ND4L MT-ND5 MT-ND6 MTCL1 MTIF3 MTSS1 MTUS2 MVB12B MYL12A MYL12B MYL6 MYL6B MYRFL MZT2B NAA38 NACA NANS NAP1L2 NAP1L3 NARS1 NAV1 NAXE NCALD NCSTN NDN NDUFA1 NDUFA11 NDUFA12 NDUFA13 NDUFA2 NDUFA3 NDUFA5 NDUFA7 NDUFA8 NDUFAB1 NDUFAF3 NDUFAF8 NDUFB1 NDUFB10 NDUFB11 NDUFB2 NDUFB4 NDUFB5 NDUFB6 NDUFB7 NDUFB8 NDUFB9 NDUFC1 NDUFC2 NDUFS5 NDUFS6 NDUFS7 NDUFS8 NDUFV1 NDUFV2 NEDD8 NELFCD NENF NFE2L1 NGRN NHP2 NHS NHSL1 NICOL1 NME1 NME2 NNAT NOL7 NOP10 NOP53 NPAS3 NPC2 NPDC1 NPM1 NRG1 NSA2 NSMCE3 NSUN7 NT5E NUCB2 NUCKS1 NUCLEOLIN NUDT14 OAZ1 OCIAD1 OCIAD2 OLFM1 ORAI2 OST4 P4HA2 P4HA3 P4HTM PAIP1 PAIP2 PAM PAPPA2 PARK7 PARP1 PAXX PBXIP1 PCBD1 PCBP1 PCDHB4 PCSK1 PCSK1N PCSK5 PCYOX1 PDCD5 PDE10A PDE3B PDE7B PDE8B PDIA3 PEBP1 PEG10 PEG3 PEPD PET100 PFDN2 PFDN5 PFN1 PGAM1 PGK1 PGRMC1 PHLDB2 PHPT1 PHYHIP PIGC PIGP PIGT PIP4P2 PITX1 PKIB PKM PLCB1 PLCL2 PLCXD3 PLD3 PLEKHA5 PLP2 PLPP5 PM20D2 PMVK PNMA8A PNRC1 POLR2F POLR2I POLR2J POLR2K POLR2L POLR3GL POMC POMP POU1F1 PPARGC1A PPDPF PPIA PPIB PPM1E PPP1R12B PPP1R17 PPP1R7 PPP4R4 PRDX1 PRDX2 PRDX3 PRDX4 PRDX5 PRDX6 PRELID1 PRELID3B PRKAR1A PRMT1 PRPSAP1 PSAP PSENEN PSMA2 PSMA7 PSMB1 PSMB3 PSMB4 PSMB5 PSMB6 PSMC5 PSMD4 PSMD7 PSMD8 PSME1 PSME2 PTMA PTMS PTN PTPN14 PTPN3 PTPRN PTRH2 PTTG1 PYCR2 PYURF QPCT QSOX1 RAB11A RABAC1 RAC1 RACK1 RAD23A RALBP1 RALGPS2 RAMP1 RAN RANBP1 RANBP17 RAPGEF4 RASGRF1 RASGRP1 RBFOX3 RBM8A RBP4 RCAN1 RCN1 RCN2 RECQL REEP5 REX1BD RFK RGS7 RGS9 RHOA RNASEH2C RNASEK RNASET2 RNF128 RNF187 RNF24 RNF6 RNF7 ROMO1 RP1 RPA1 RPA3 RPAIN RPAP3 RPL10 RPL10A RPL11 RPL12 RPL13 RPL13A RPL14 RPL15 RPL17 RPL18 RPL18A RPL19 RPL21 RPL22 RPL23 RPL23A RPL24 RPL26 RPL27 RPL27A RPL28 RPL29 RPL3 RPL30 RPL31 RPL32 RPL34 RPL35 RPL35A RPL36 RPL36A RPL36AL RPL37 RPL37A RPL38 RPL39 RPL4 RPL41 RPL5 RPL6 RPL7 RPL7A RPL8 RPL9 RPLP0 RPLP1 RPLP2 RPS10 RPS11 RPS12 RPS13 RPS14 RPS15 RPS15A RPS16 RPS17 RPS18 RPS19 RPS2 RPS20 RPS21 RPS23 RPS24 RPS25 RPS26 RPS27 RPS27A RPS27L RPS28 RPS29 RPS3 RPS3A RPS4X RPS5 RPS6 RPS6KA6 RPS7 RPS8 RPS9 RPSA RRAGA RRAGD RSL1D1 RSL24D1 RSPO3 RTL8A RTL8C RTRAF RWDD1 S100A13 SAP18 SAR1B SARAF SAT2 SATB2 SBDS SCAND1 SCCPDH SCD SCG2 SCG3 SCG5 SDCBP SDF2L1 SEC11C SEC61B SEC61G SEC62 SELENOH SELENOK SELENOM SELENOP SELENOS SELENOW SEM1 SERF2 SERINC1 SERPINI1 SERTAD2 SET SEZ6L SEZ6L2 SF3B5 SF3B6 SFMBT2 SFT2D2 SGCD SGPL1 SH3BGRL SH3BGRL3 SIVA1 SIX1 SKIC8 SKP1 SLC17A5 SLC25A3 SLC25A4 SLC25A5 SLC25A6 SLC27A3 SLC2A13 SLC39A6 SLC39A7 SLC44A1 SLC7A14 SLC9A2 SLF2 SLIRP SLK SLU7 SMAD9 SMDT1 SMIM10L1 SMIM14 SMIM19 SMIM26 SMIM29 SMIM30 SMS SNED1 SNRPB SNRPB2 SNRPD1 SNRPD2 SNRPE SNRPF SNRPG SNRPN SNU13 SNX3 SOD1 SPCS1 SPCS2 SPG21 SPINT2 SPRYD7 SPTBN1 SPTLC2 SPTSSA SRI SRP14 SRP19 SRP9 SRSF8 SRSF9 SSBP4 SSR1 SSR2 SSR3 SSR4 ST13 ST8SIA1 STARD13 STARD9 STMN1 STMP1 STUB1 STX6 SUB1 SUGT1 SUMF2 SUMO2 SUMO3 SURF1 SURF4 SUSD4 SV2A SVIL SYN3 SYNJ2 SYPL1 SYT4 SYT5 SYT7 TAF10 TAF9 TAGLN3 TARBP1 TBC1D12 TBCB TCEAL1 TCEAL2 TCEAL3 TCEAL4 TCEAL8 TCEAL9 TDRKH TECR TERF2IP THOC7 TIMM17B TIMP1 TIMP2 TLE5 TMA7 TMBIM6 TMCO1 TMED2 TMED3 TMED4 TMED7 TMED9 TMEM106B TMEM130 TMEM141 TMEM147 TMEM14A TMEM14C TMEM151B TMEM164 TMEM167A TMEM176A TMEM176B TMEM205 TMEM208 TMEM219 TMEM230 TMEM238 TMEM258 TMEM59 TMEM68 TMEM70 TMEM9 TMSB10 TMX4 TNR TOMM20 TOMM5 TOMM6 TOMM7 TPD52L1 TPI1 TPM3 TPT1 TRAPPC1 TRAPPC2L TRAPPC5 TRIR TRMT112 TSEN15 TSNAX TSPAN13 TSPYL1 TSPYL5 TSTD1 TTC13 TTC39C TUBA1B TUBB TUFM TUSC3 TWF1 TXN TXNDC17 TXNIP TXNL4A UBA52 UBB UBC UBE2M UBE2Q1 UBE3B UBL5 UCHL1 UFC1 UGCG UQCC2 UQCR10 UQCR11 UQCRB UQCRC1 UQCRFS1 UQCRH UQCRQ USH1C USP12 USP13 UXT VAMP2 VBP1 VDAC1 VDAC2 VDAC3 VGF VIPR2 VKORC1 VMA21 VPS28 VPS35 WDR83OS YIF1A YIPF3 YIPF5 YPEL3 YWHAB YWHAH ZBED11 ZBTB41 ZCRB1 ZFYVE21 ZNF510 ZNF664 ZNF704 ZNF706 ZNF782 ZNF831 ZNHIT1 ZNRF3
Column: pnas.2528513123.sd03.xlsx-Sheet1-Unnamed_3

Genes (338): AAK1 ACBD3 ACVR1C ADI1 AP3S1 APRT AR AREG ARF1 ARG2 ARHGAP18 ARHGAP5 ARID5B ARL5B ARL6IP1 ARPP19 ASCL1 ATP1B3 ATP6V0B B2M BBOX1 BCAP31 BICC1 BRCA1 BTG1 C11orf96 C1QBP C1orf122 C2CD4A C2CD4B C6orf89 CADM2 CALB1 CALR CAMTA1 CANX CAST CCDC181 CCNI CCPG1 CD164 CDC50A CDKN1A CEBPB CEBPD CFL2 CHCHD10 CHCHD5 CIAO2B CISD2 CLU CMSS1 COPS9 COX14 COX17 COX6A1 COX6C COX7A1 COX7A2 COX7B COX8A CREB3L2 CREBRF CREG1 CRELD2 CREM CST3 CTBS CTSZ CUTA CYB5A CYB5R1 CYFIP2 CYP3A4 DAD1 DAPL1 DBI DCXR DDOST DDT DDX21 DNAJB9 DNAJC1 DNAJC12 DNAJC3 DNER DPP7 DST ECRG4 EEF1A2 EEF1B2 EEF1D EI24 EIF4G3 EIF5B ENAH ENPP2 EPB41L3 EPS15 ERLEC1 ERRFI1 ETFB EZR FAM3C FBXO2 FILIP1 FKBP2 FKBP5 FMO5 FST FTL FUNDC2 FXYD1 FXYD3 GABARAPL1 GADD45B GAL GK5 GNG5 GOLGA4 GOLGB1 GRIA2 GSDMD GTF3A H4C3 HDDC2 HERPUD1 HIGD1A HIGD2A HLA-A HLA-B HLA-C HM13 HSP90B1 HSPD1 HSPE1 HSPH1 ING2 INSM1 INSR IQGAP1 IRS2 JAK1 KIF21A KLF6 KRT18 KRT8 KTN1 LAMP1 LAMTOR1 LAMTOR5 LAPTM4B LDLRAD4 LGALS3 LITAF LYPD6B MANF MAP1B MAP1LC3B MIEN1 MLEC MMP24OS MRPL41 MSRB2 MT-ND6 MT1X MT2A MTCH1 MTIF3 MYDGF N4BP2L2 NAMPT NARS1 NDUFA11 NDUFS8 NEBL NFKBIA NFKBIZ NNAT NOVA1 NPC2 NPTX2 NR3C1 NSG1 NUCB2 NUDT16 OSBPL1A OST4 OSTC P4HB PCDH9 PCMTD1 PCOLCE2 PCSK1 PDIA3 PEBP1 PEMT PET100 PFKFB2 PGAP1 PGRMC1 PHACTR3 PHB1 PLAAT3 PLAGL1 PMAIP1 PNPLA8 PNRC1 POLR2K POMC PPA1 PPIB PPM1L PPP1R17 PPP2R3C PPP6R2 PRDX2 PRDX4 PRDX5 PRNP PRP4K PRXL2A PSAP PTP4A2 PTPRA PWWP3B RAB2A RAB3B RALGAPA2 RAN RB1CC1 RBP4 RCN1 RCN2 REEP5 REXO2 RGS16 RHEB RHOBTB3 RNASEH2C RNF19A RNMT RPGR RPL10 RPLP0 RPN1 RPN2 RPS27L RPS4Y1 RSPO3 RTF1 S100A11 S100A6 SARAF SCG2 SCIN SDF2L1 SEC11C SEC61B SEC61G SELENOK SELENOM SELENOP SELENOS SERF2 SERINC1 SERTM1 SEZ6L SF3B5 SH3BGRL3 SKIC3 SLC25A6 SLC46A3 SLCO3A1 SMAP2 SNX3 SOCS3 SPCS2 SPCS3 SPOCK2 SPP1 SRPRA SRRM2 SSR3 SSR4 SSX2IP STXBP6 SYNE1 SYNE2 SYT1 SYT14 SYT4 SYTL4 TACC2 TAF9 TBX19 TCAF1 TCF7L2 TDRD9 TFDP2 TGFBR3 TIMP1 TMBIM6 TMCO1 TMED10 TMED2 TMED4 TMEM147 TMEM176B TMSB10 TPD52 TPM1 TRAM1 TSC22D1 TSPAN8 UBE2D3 UBE2E3 UBXN4 UFL1 UFM1 UGP2 UQCC2 UQCR10 VDAC1 VEGFB VEPH1 VPS28 WDR83OS XRN2 YBX3 YIF1A YPEL3 YWHAE ZBTB16 ZBTB49 ZFAND5 ZMYND8 ZNHIT1
Column: pnas.2528513123.sd03.xlsx-Sheet1-Unnamed_6

Genes (12): B2M CALY CD164 HSPB3 MAP1B PCSK1 PLD3 PPFIA2 PPP1R17 RASD1 SEZ6L SLC10A7
Column: pnas.2528513123.sd03.xlsx-Sheet1-Unnamed_9

Genes (33): ANAPC10 ANKRD11 ARL6IP1 CALM1 CALU CBLB EIF2AK3 EIF4A2 GPX4 HSP90B1 HSPA5 HSPA8 MECP2 MRPL51 NEO1 NPC2 PIK3R3 PPIA PPP2R5C PRICKLE2 R3HDM1 RPLP0 RPLP1 SCIN SERPINF1 SLC39A8 SNRPD2 SPCS2 SRSF4 TGM2 TMEM205 WDPCP ZRANB3
Column: pnas.2528513123.sd07.xlsx-Sheet1-Dataset_S7_NF-Y_and_SP-1_targets_differentially_expressed_in_core_corticotroophs_by_snRNAseq

Genes (288): ACADVL ACTA1 ACTB ACTN1 ACTR1A AGRN AHCYL1 AHNAK AKIRIN2 ALB ALDH2 ALDH3A2 AMY2A ANXA1 ANXA2 ANXA6 APCS ATP10A ATP1A2 ATP5F1A ATP5F1B ATP5F1C ATP5PO BANF1 BGN C3 CALML5 CANX CAVIN1 CEL CFL1 CHGB CLTC CLU CMAS COL18A1 COL1A1 COL4A2 COL6A1 COL6A2 COL6A3 CPE CPNE8 CST4 CYB5R3 DDX5 DHX15 DHX9 DKC1 DLD DOCK2 DSC1 DSG1 DSP EEF1A1 EEF1G EFTUD2 EIF4A3 ELAVL1 EMILIN1 EPHX1 EPM2AIP1 ERH ERLIN2 F13A1 FBL FBLL1 FBN1 FGA FGB FGG FLG2 FLNA FN1 FUS GANAB GAPDH GH1 GLUD1 GNAO1 GNB4 H1-0 H1-2 H1-4 H2AC1 H2AC20 H2AZ2 H2BC18 H2BC21 H3-3A H3C15 H4C1 HACD3 HADH HADHB HBA2 HBB HDGFL2 HDGFL3 HK1 HMGB1 HMGN2 HNRNPA0 HNRNPA1 HNRNPA2B1 HNRNPA3 HNRNPC HNRNPDL HNRNPH1 HNRNPH2 HNRNPH3 HNRNPK HNRNPL HNRNPM HNRNPR HNRNPU HNRNPUL2 HP1BP3 HRNR HSD17B10 HSPA1B HSPA2 HSPA8 HSPA9 HSPG2 HTRA1 IGSF1 ILF2 ILF3 INA ITPR1 JUP KRT1 KRT10 KRT14 KRT16 KRT17 KRT18 KRT19 KRT2 KRT33A KRT36 KRT5 KRT6A KRT6B KRT7 KRT74 KRT8 KRT81 KRT9 LAMA2 LAMA5 LAMB2 LAMC1 LMNA LMNB1 LMNB2 LRRC47 MACROD1 MACROH2A1 MACROH2A2 MATR3 MDH2 MECP2 MTHFD1 MUC19 MYH14 MYH9 MYL12B MYL6 NAGK NDUFA9 NID1 NID2 NONO NOP56 NOP58 NPM1 NSF NUCLEOLIN NUP155 NUP205 NUP210 OGN OXCT1 OXNAD1 PARP1 PCOLCE2 PCYOX1 PDIA3 PHB1 PHB2 PHIP PKM PLD3 PLEC POMC PRH2 PRKDC PRL PRPF19 PRPF8 PRSS1 PRSS3 PSIP1 PTBP1 PUF60 RAB10 RAB15 RAB1A RAB2B RAB3B RAN RAP1B RBMX RPL10 RPL11 RPL14 RPL15 RPL17 RPL19 RPL22 RPL23A RPL29 RPL34 RPL5 RPL6 RPL7A RPL8 RPLP0 RPN1 RPN2 RPS11 RPS14 RPS16 RPS20 RPS3 RPS4Y1 RPS6 RPS6KA6 RPS8 RTCB S100A7 S100A8 S100A9 SCG2 SDHA SFPQ SLC25A11 SLC25A4 SLC25A5 SLC2A1 SLC4A1 SNRNP200 SNRPA1 SNRPB SNRPD1 SNRPD2 SNRPE SNRPF SNU13 SRSF3 SRSF7 SUB1 SUN2 SVIL SYNCRIP SYTL4 TARDBP TGFBI TGM2 TINAGL1 TMEM205 TMEM263 TMT1A TPM3 TRA2B TUBA1B TUBB4B U2AF2 UBA52 VDAC1 VDAC2 VDAC3 VIM VTN XRCC6 YWHAZ
Column: pnas.2528513123.sd10.xlsx-Sheet1-Dataset_S10_List_of_proteins_enriched_at_the_PPP1R17_promoter_in_CD_adenomas

Genes (87): AAK1 ABCF1 ACIN1 AKAP12 API5 BAZ1B BCKDHA BCLAF1 BNIP2 CANX CBX1 CCDC86 CCM2 CDS2 CHGA CHGB CRMP1 DDX24 EEF1B2 EIF3CL EIF4B FARP1 FNBP4 FOXK1 G3BP1 H1-3 HDAC2 HDGFL3 HMGN1 HMGN3 HNRNPD HNRNPU HNRNPUL2 HP1BP3 HSF1 HTATSF1 ILF3 ITPRID2 KTN1 LARP1 MAP1B MAP2 MARCKS MARCKSL1 MATR3 MCF2L NOLC1 NUCKS1 NUCLEOLIN PCNP PDAP1 PEA15 PHF2 PHIP PPP1R10 PPP1R2B PRKAR2B PRPF38A PRPF38B PSIP1 RABGEF1 RANBP2 RBBP6 RPLP1 RSF1 SAFB SAFB2 SCG2 SCLY SLC44A2 SLC9A1 SNRNP200 SRRM1 SRRM2 SRSF6 SSB SSR3 TCEA1 TCOF1 TRA2B UNC79 USP39 WAPL WDR44 ZBTB7A ZC3H18 ZRANB2
Column: pnas.2528513123.sd11.xlsx-Sheet1-Unnamed_3

Genes (113): ABLIM1 ABLIM2 ACSS3 AP3S1 APLP1 ARL6IP5 ARMCX3 ATG9B ATP1B1 ATP6V1G1 BSG BTF3 BTG1 C12orf57 CALY CAMK2D CD81 CDH7 CEP350 CETN2 COX7B COX7C CREBRF DCTN3 DDIT4 DOCK11 DPP6 DUSP1 ECE1 EEF1A2 EEF2 EGFR EGLN1 EIF4A2 ERN1 ERRFI1 FAU FBXO32 FTH1 FTL GABARAP GAPDH GRIP1 GSTP1 HLA-A HSP90AB1 HSPA12A IK INSM1 IRS2 ITM2B KCNB1 KTN1 LGALS3 MAP1A MAP1B MAP3K5 MBNL2 MIF MRFAP1 MT-CO1 MYL12B MYL6 NACA NISCH PACS1 PLCB4 PNRC1 PPARGC1A PPP1R17 PSAP RGS16 RNF19A RPL10 RPL13 RPL15 RPL17 RPL18A RPL24 RPL26 RPL35A RPL41 RPL5 RPL7A RPL9 RPLP0 RPS14 RPS15 RPS20 RPS21 RPS23 RPS27A SCG5 SCIN SEC11C SF3B2 SH3BGRL3 SLC39A6 STUB1 SYNJ2 TC2N TOMM7 TPI1 TPT1 TUB TUBA1B TXNIP UCHL1 VGF YPEL3 ZFAND5 ZNF704 ZNF831
Column: pnas.2528513123.sd14.xlsx-Sheet1-Dataset_S14_Differentially_expressed_genes_overlap_between_mCortPPP1R17_cells_and_CD_adenomas

Genes (106): ABCC8 ABHD2 ACTR3 AGAP1 AHI1 ARIH1 ATF7 ATP10D ATXN10 AUTS2 BCR CACNA1C CALU CAMK4 CDC73 COBL CUL3 DCAF5 DCLK1 DIXDC1 DNMT3A DTNB EFNA5 ESRRG EYA1 FAF1 FAM53B FARSB FBXW7 FGD4 FHIP1A FNDC3B FOXN3 FRAS1 GATAD2A GBF1 GLS GRAMD1B GREB1L GRK5 HERC1 HNRNPC ID2 IFT54 ILKAP KALRN KCNQ5 KHDRBS2 KLF7 LDLRAD3 MAT2A MCL1 MDGA2 MFSD6 MYEF2 MYO1E MYRIP NAA15 NEB NEO1 NFAT5 NLK NMNAT2 NRCAM PALLD PAM PDE4DIP PHF21B PITPNM2 PKN2 PPIP5K2 PPP2R5C PRKCE PSMD1 PTBP2 PTBP3 PTPRD PTPRN2 R3HDM1 RAPGEF2 REV1 RPE RPH3AL SEC24D SFPQ SKIL SLC25A25 SLC30A7 SLC5A3 SND1 SOX5 SPIN1 SPOCK1 STRN3 SYNPO2 TCF12 THSD7A TIAM1 TLN2 TMEM131 TRIP12 UBR4 VWDE WDR43 WNK1 ZRANB2
Column: pnas.2528513123.sd14.xlsx-Sheet1-Unnamed_2

Genes (387): AAAS AARS2 ABCC1 ACAD10 ACADVL ACSS1 ADIPOQ AGO3 AGT AHCTF1 AHCYL2 AIF1 AK3 AKR7A2 ALDOA AMT ANKH ANXA5 AP1S2 AP3B1 AP3B2 AP3D1 APH1A ARB2A ARFGEF2 ARHGAP35 ARHGDIA ARIH1 ARL2BP ARL8A ASPM ATAD3A ATP2B1 ATP5MK ATP8A1 ATXN2L B4GALT1 BAZ1B BCAS2 BCR BCS1L BECN1 BIN1 BLOC1S1 BNC2 BRIX1 BST2 BUD31 C1RL CAB39L CACNA2D1 CAPZA2 CCDC127 CCDC6 CCT3 CCT4 CCT6A CCT7 CDC50A CDH2 CDKN2AIP CGA CHAMP1 CHCHD6 CLCN3 CLGN CLINT1 CLU CLVS2 CMTR1 CNOT12 COA3 COCH COG2 CPD CSTB CTBS CTNNBL1 CUTA DAAM1 DAG1 DAP DBNL DCAKD DDAH2 DDX3Y DEGS1 DHRS11 DHX9 DIDO1 DKK2 DNAJA4 DUSP23 DYNLL1 EDIL3 EEF1G EEFSEC EFTUD2 EIF4A3 EMC2 ENO1 ENPP1 ENPP6 EPPK1 EXOC6 EXOSC7 FAABTP FABP5 FABP7 FBXO44 FCGBP FDPS FGF1 FRRS1L FST FUBP1 GAK GALNT1 GART GATD1 GBP6 GDPD1 GLT8D1 GNB1 GNPDA1 GPRC5B GRIPAP1 GSPT1 GTF2H4 GTF2I H1-3 H2BC18 HABP4 HADHA HDAC1 HDAC6 HDDC2 HEXA HEXB HGS HLTF HMGA1 HMGN4 HNRNPA0 HNRNPUL1 HP1BP3 HPSE HSPH1 ICA1L IFI30 IFT122 IGF2R IKBKB IKBKG INPP5K INTS1 INTS11 INTS14 INTS2 IRF3 ITIH5 KAT7 KCTD18 KDM3B KIF1A LAMB2 LAMC2 LAMP1 LAMTOR1 LARS1 LAS1L LMAN2L LPGAT1 LRCH4 LRRC41 LSAMP LSM14A LSM2 LUC7L2 LYRM4 MAN1A2 MAN2A1 MAN2A2 MANF MAP1S MASTL MAX MCFD2 METTL3 MGST3 MRE11 MRPL44 MRPS11 MRPS6 MRRF MSH6 MTFMT MTLN MTMR9 MTX1 MYCBP2 MYH14 MYO10 NACA NACAD NAE1 NAGK NARS1 NAV2 NDFIP1 NDRG1 NDUFA12 NDUFS5 NELFA NFKB1 NGLY1 NIBAN2 NMT1 NMT2 NOL9 NOSIP NR3C1 NRCAM NT5C2 NUCKS1 NUDC NUDT16 NUDT5 NUP50 OCIAD1 PAK4 PALM2AKAP2 PAXX PBRM1 PCSK9 PDIA3 PEX19 PFDN4 PFDN6 PGAM5 PHF14 PIK3R4 POLR2G POLR3B PPFIA1 PPFIA3 PPIH PPP1R2 PPP2R5A PRDX6 PRPF19 PRPF31 PRPF38A PRPF38B PRPF40A PRPF6 PRUNE1 PSAP PSEN1 PSMB7 PSMD14 PSMF1 PTPN1 PTPN12 PURB RAB22A RAB28 RAB3GAP2 RABL6 RAD23B RAE1 RASGRF2 RBBP5 RBCK1 RBM12B RBM8A REEP3 RETREG3 RFX1 RPL18A RPS14 RPS16 RPS17 RPS2 RPS25 RPS3A RPS8 RTN3 SCAF1 SCAF4 SCAMP1 SCCPDH SCLY SCRIB SELENOW SEPTIN5 SERPINA7 SERPINB6 SERPINC1 SF3B3 SH3GL1 SIN3A SLC22A17 SLC25A13 SLC25A14 SLC35B1 SLC41A3 SLC48A1 SMARCA1 SMIM11 SMIM22 SNAPIN SNRNP200 SNRPA1 SNRPD2 SNRPD3 SNX14 SNX18 SNX30 SNX9 SPAG9 SPART SRA1 SRRM1 ST8SIA3 STAM2 STRN4 STX10 STX5 SUCLG2 SYNJ2BP SYS1 SZRD1 TAF10 TARS2 TBCC TBCE TC2N TCEA1 TCP1 TCTN1 TEAD1 TENM4 TFG THBS2 THEM6 THOC6 TIMM17B TKFC TLE1 TMC4 TMEM126A TMEM130 TMEM201 TMEM263 TMPO TNPO1 TOP1 TOR3A TRIQK TSLIG3A TTLL12 TUBB3 TUBG1 TWF1 UBE2A UBE2Q1 UBE2R2 UBE4A UBQLN2 UBXN1 UGP2 UPF1 USP10 USP11 USP9Y VBP1 VEZT VPS4A XRN1 YTHDF1 ZC3HAV1L ZDHHC20 ZNF207 ZNF358 ZNF512 ZZEF1
Column: pnas.2528513123.sd16.xlsx-Sheet1-Unnamed_3

Paper: PMC13643276
